Paper: PMC4215587
Gene lists read by software from the paper's tables and supplementary files (Rummagene). Names were converted to human gene symbols, whatever the organism studied; row order is not kept.

Column: ijo-45-06-2250.nxml--Affymetrix_platform
Caption: the GSE2034 dataset in order to obtain a 58 probes signature (comprising 48 genes) (**Table VIII**)  Multiphosphatase signature comprising 58 probes (48 genes) trained in GSE2034 training set and validated in GSE7390 (both Affymetrix HGU133A platform)DUSP4PTPRCENPP2PTPRCAPDUSP6INPP5DPPP1R16BINPP5JCTDSPLPTP4A2PTPN7PTPRFDUSP5PSTPIP1IMPA1PPP2R1APPP2R2APPP2R3CPTPN11TENC1HISPPD1PHACTR2PPAP2BPPM1DPPP1R12APPP3CCPPEF1PTPLBPPP1R3DPTPN18PHACTR4INPPL1IMPAD1PPP3CAINPP1PPP1CCDUSP12ACYP2PPFIA1PPFIA4PPP2R5EENOPH1PTP4A1FBP2PFKFB3INPP5FPPP1R10PTPRD
Genes (34): PPEF1, MPRIP, PTPRB, CTDSPL, DUSP6, PLPP7, PPM1K, PLPPR2, ENPP1, PTPRH, INPP4B, FBP1, PTPN14, PSPH, PLPP4, PPME1, PPP1R2, DUSP15, DUSP4, PTPN2, PLPP5, G6PC1, DUSP10, PTPRE, INPP5A, HACD1, INPP5K, CTDSP2, PTEN, HACD2, DOLPP1, PPP2R5B, PTPA, PPP1R12A

Column: ijo-45-06-2250.nxml--Unnamed_4
Genes (21): ALPL, DUSP6, PTPN14, PHPT1, MTMR2, SIRPA, CTDSP1, DUSP4, PPIP5K1, IMPA2, PLPP4, HACD1, DOLPP1, DUSP9, PPTC7, PTPRN2, DUSP5, DUSP10, PTPRZ1, PPP1R1A, NANP

Column: ijo-45-06-2250.nxml--Agilent_platform_NKI_dataset
Genes (38): HACD1, PPP1R10, PTPN13, ACYP1, PTEN, PHPT1, PLPP3, IMPA2, INPP4B, PPEF1, ENPP1, PLPP7, DUSP4, LHPP, INPP5A, PLPPR2, PHLPP1, FBP1, DUSP5, PTPRB, DOLPP1, PHACTR2, PPP1R3C, PPP2R5B, CTDSP2, CTDSP1, PDP1, PTPN2, DUSP10, SGPP1, PPFIA4, DUSP6, DUSP1, PTPA, TNS2, PTPN14, PPP1R3D, PLPP4

Column: ijo-45-06-2250.nxml--Symbol
Genes (48): PPP1R12A, INPP1, PPFIA4, PPP2R5E, ENOPH1, BPNT2, CTDSPL, DUSP4, PPP2R3C, PFKFB3, PHACTR2, INPP5J, PPP2R1A, IMPA1, TNS2, PSTPIP1, DUSP12, PPM1D, PPP1R10, INPP5F, HACD2, PPP3CA, PTPN18, PPP3CC, ENPP2, PPP1R16B, PPEF1, INPPL1, PTPRC, PPIP5K2, PPP1CC, PPFIA1, DUSP6, PTP4A2, PTPRCAP, PPP1R3D, PTPRD, PPP2R2A, PTPN11, PHACTR4, FBP2, INPP5D, PLPP3, ACYP2, PTPN7, PTP4A1, DUSP5, PTPRF
